Gene lists read by software from the paper's tables and supplementary files (Rummagene). Names were converted to human gene symbols, whatever the organism studied; row order is not kept.

Genes (864): AAAS, AAMP, AARD, AATF, ABCA1, ABCC11, ABCD4, ABHD10, ACADS, ACOX1, ACRBP, ACSBG2, ACSM3, ACTL7A, ACVR2A, ADAM2, ADAM32, ADAT1, ADPRH, ADSL, AGAP9, AHCY, AIFM2, AK1, AKR1C1, ALCAM, ALOXE3, AMFR, AMN1, ANKS4B, ANP32A, AP3M2, AP4E1, APEH, AREL1, ARGFX, ARHGAP31, ARHGEF11, ARHGEF7, ARID3B, ARID3C, ARL2BP, ASPSCR1, ATAD5, ATF5, ATL1, ATMIN, ATP2B1, ATP5MC1, ATP5MGL, ATP6V1C1, ATRN, B4GALT4, BACC1, BCAR1, BEST3, BET1, BICD1, BLK, BLOC1S2, BMAL2, BMF, BMPR1A, BNC1, BORA, BPIFB3, BRCA2, BRIP1, BRPF1, BTG4, BZW1, C14orf119, C3orf38, CA8, CABLES2, CACNB3, CALCRL, CAMKK2, CAPRIN2, CASP10, CASS4, CATSPER3, CBLN1, CCDC112, CCDC144A, CCDC178, CCDC180, CCDC198, CCDC25, CCNA1, CCNT2, CCR2, CD200R1, CD2BP2, CD48, CD79B, CDC40, CDH12, CDH15, CDH5, CDK10, CDK13, CDKL2, CDKL3, CDV3, CDX2, CELSR3, CEND1, CEP192, CEP250, CEP89, CES1, CES3, CES5A, CETP, CFAP263, CFLAR, CHID1, CHRAC1, CHST4, CINP, CKAP2, CLASRP, CLDND1, CLEC12A, CLVS1, CLYBL, CMIP, CMTM2, CNGA1, CNOT10, CNTRL, COCH, COL25A1, COMMD5, COMMD6, COX15, COX5A, COX6A2, COX6C, CPAMD8, CPD, CPEB1, CPNE3, CPNE7, CPQ, CRIPT, CRIPTO, CRK, CRLS1, CRYGC, CSDE1, CSGALNACT2, CST2, CST4, CST9, CTNNB1, CTPS1, CTRB2, CTSA, CUBN, CYB5D2, CYB5R4, CYLD, CYP1A1, CYP1A2, CYP26A1, CYP8B1, DAPP1, DAZAP1, DCAF16, DCAF6, DCAKD, DCLRE1B, DCT, DCTN6, DDIT3, DDX23, DDX27, DDX39B, DDX5, DDX52, DEFA5, DEFB132, DENND4A, DGAT1, DHODH, DHX36, DHX8, DIAPH1, DIRAS2, DMXL2, DNAH9, DNAI7, DNAJB1, DNAJB8, DNAJC22, DNAJC24, DNAJC5B, DNAL1, DOCK5, DORIP1, DPPA2, DSE, DSTN, DTX2, DUOXA2, DUS2, DUSP11, DYNC2LI1, DYNLL1, EDNRA, EFHB, EIF3H, EIF4B, ELF1, ELF2, ELOVL3, EMP1, ENPP5, ENSA, ENTHD1, EPHA3, EPPIN, ERCC8, ERGIC2, ERMN, ERP44, ERVFRD-1, ESF1, EXOC3, EXOC5, EXOSC8, FAABTP, FABP4, FAM162A, FAM91A1, FANCD2OS, FAR2, FARP1, FASTKD5, FBXL5, FBXW12, FDX1, FECH, FGF10, FGF9, FGG, FHOD3, FILIP1L, FMNL1, FNBP1, FNBP4, FNTA, FOXA2, FOXC2, FREM2, FURIN, FUZ, GABPA, GALK2, GART, GATAD1, GEMIN6, GFPT2, GFUS, GGT5, GIP, GLE1, GLG1, GLI1, GLMN, GLT6D1, GMPS, GNB4, GNG13, GNL2, GNPDA2, GNPNAT1, GOLGA6B, GOLGA6L1, GOLGA6L6, GOLGA8M, GOLGB1, GPCPD1, GPHN, GPR149, GPR15LG, GPR179, GPX2, GRB10, GRID2, GRIK2, GRIN2A, GRINA, GRK6, GRK7, GTF2E1, GTF3C5, GYS2, GZMH, H2BC13, H2BC5, H3C6, H4C13, HAAO, HADHA, HBG1, HDGF, HELLS, HEMK2, HESX1, HLA-C, HLF, HMGB1, HNMT, HOMER2, HORMAD1, HPSE, HSBP1, HSD17B4, HSF2, HSP90B1, ICAM3, ICOS, ID1, IDH3A, IFI30, IFIT1, IFITM2, IFITM3, IFT122, IFT56, IGFL2, IGSF10, IKZF3, IL10, IL11RA, IL12RB2, IL17C, IL17RE, ILF2, IMPACT, IMPDH2, ING3, INHA, INO80, INS, IPO13, IPO8, IQGAP3, ITGA8, ITGAM, ITPA, ITPR2, IYD, JHY, JPH2, KAT6A, KAT8, KBTBD12, KBTBD3, KCNJ4, KCNRG, KCNT2, KCTD21, KIF16B, KIF3B, KLHDC4, KLRB1, KLRG1, KMT2B, KRABD2, KREMEN1, KRT28, KRT6A, KRT76, KRTAP13-3, KRTAP4-2, KRTAP9-2, KXD1, LAMTOR2, LATS1, LCA5, LCN10, LCN8, LENG1, LENG8, LEO1, LIG1, LIG3, LIG4, LIMD1, LRRC18, LSM1, LTA4H, LTF, LYN, LYPLA2, LYZL4, LZTFL1, MAD2L2, MAP1LC3B2, MAP2K1, MAP2K5, MAP3K1, MAP3K2, MAP3K7CL, MAPK6, MAPK7, MCM8, MCMDC2, MDC1, MEAK7, MED29, MEDAG, MELK, MGAT1, MGAT2, MGLL, MIA2, MIS18BP1, MIX23, MMAA, MMAB, MMP25, MND1, MPHOSPH8, MPV17L, MPZL2, MRGPRX1, MRPL45, MRRF, MSL1, MTRR, MYH9, MYO10, MYO1B, NAA15, NACA2, NACC1, NAE1, NANOG, NANP, NAP1L4, NARS1, NCALD, NCBP1, NCOA6, NCR2, NDC80, NDEL1, NDRG4, NDUFAF5, NEK10, NEK5, NEK6, NETO2, NEXN, NFE2, NFYC, NINJ1, NIPA2, NKX2-5, NLRC5, NLRP9, NMD3, NOS1AP, NOSTRIN, NPM1, NR1H2, NRBP1, NSMAF, NSRP1, NT5C3A, NUDCD3, NUDT4, NUP214, NUP93, OCIAD1, ODR4, OLA1, OLFM4, OLIG3, OR11H1, OR13D1, OR1A1, OR2L13, OR2L5, OR2T5, OR3A3, OR4D10, OR5C1, OR5T2, OR7G2, OR8U1, ORC3, ORC4, OSTC, OTOR, OTUD4, OTULINL, P2RY12, PABPC1, PACS2, PAICS, PAK1, PALB2, PANK3, PAPPA, PAQR4, PARN, PARP4, PARP8, PATL1, PAX1, PCDH9, PDE6D, PDGFC, PDPR, PDZD2, PELI2, PEX1, PFAS, PGBD1, PGBD2, PGM2, PHF12, PHYH, PICALM, PIEZO1, PIGB, PIGF, PIGL, PIGT, PITPNM3, PKIG, PKNOX1, PKP2, PLCB4, PLEKHA5, PLEKHF1, PLEKHO2, PLG, PLS1, PMCH, PNKP, PNMA2, POFUT1, POLA2, POLQ, POLR1D, POLR1E, POLR3F, POM121L2, POP1, PPAT, PPCDC, PPP3CA, PRB2, PRCP, PREX1, PRG3, PRH2, PROSER1, PRR23E, PRR3, PSMA8, PSMB10, PTBP3, PTGIS, PTH, PTPN1, PXDNL, PYGB, RAB20, RAB7A, RAD51, RAF1, RAMAC, RAP1A, RAP1B, RASSF8, RBP2, RCBTB2, RDM1, REM1, RESF1, RETNLB, REV3L, RFC4, RFWD3, RGS3, RHCG, RIMS2, RIN2, RMI1, RNF103, RNF145, RNF152, RNF17, RNF20, RNMT, RP1, RPAP1, RPE, RPL5, RPS25, RRBP1, RSU1, RTN4, RTN4RL1, RTN4RL2, RYR1, SAMD8, SAR1B, SARNP, SCN10A, SCN5A, SCRT1, SDCBP, SDHAF2, SDHB, SDHC, SDHD, SEMA5B, SEMG2, SENP6, SENP8, SEPTIN11, SEPTIN14, SERF2, SERPINB7, SERPINI1, SFR1, SGCE, SGPL1, SHCBP1, SHISA5, SHPRH, SIRT4, SKA1, SLC10A5, SLC12A6, SLC16A12, SLC16A9, SLC17A2, SLC1A2, SLC1A3, SLC1A5, SLC25A31, SLC26A7, SLC29A3, SLC2A13, SLC30A5, SLC32A1, SLC35A5, SLC35D1, SLC35G3, SLC35G6, SLC38A11, SLC47A1, SLC52A1, SLC5A8, SLC6A12, SLC6A6, SLC7A10, SLC7A13, SLC7A5, SLC7A6, SLC7A9, SLC9B1, SLC9D1, SLCO4C1, SLX9, SMG5, SMIM14, SNAI3, SNCG, SND1, SNRPG, SPACA7, SPATA13, SPATA16, SPATA31G1, SPATA31H1, SPG11, SPG21, SPINT1, SPIRE1, SPOPL, SPRING1, SPTLC1, SREBF1, SREK1, SRRM1, ST3GAL6, ST6GALNAC4, ST8SIA1, ST8SIA4, STARD6, STAT5A, STIM1, STK11, STRBP, STRN3, STX8, SUCNR1, SUPT4H1, SURF6, SYNGR2, TAB2, TAF13, TAF6, TAGLN3, TAL2, TAS2R13, TAS2R19, TAS2R20, TAS2R46, TAS2R60, TASP1, TATDN1, TBPL2, TCF7L2, TESK1, TEX101, TEX29, TEX30, TF, TFAP2D, TGIF1, TGM3, TGS1, THOC5, TICAM1, TIGD7, TIPARP, TLN2, TM9SF4, TMEM132B, TMEM45A, TMEM68, TMOD3, TMSB10, TMTC1, TMX2, TNFSF8, TP53I3, TPD52L2, TPT1, TPTE, TPTE2, TRAF2, TRAF7, TREML2, TRHR, TRIM40, TRIM49C, TRIM69, TRMT6, TRPV1, TSNAXIP1, TSSK4, TTBK1, TTC14, TTF1, U2SURP, UBA2, UBE2B, UBE2D3, UBE2D4, UBE2I, UBN1, UGT2B11, UGT2B15, UGT2B4, UGT2B7, UMPS, UNC119, UNC45A, UPF3A, UPK1A, UROC1, UROD, UROS, USF2, VAC14, VAPA, VASP, VDAC1, VN1R2, VPS13A, VPS18, VPS26A, VPS37B, VPS39, VPS9D1, VWF, WASF3, WDFY2, WDR46, WDR93, WFDC11, WFDC12, WFDC3, WFDC9, WRAP53, XKR4, XRCC2, XYLT1, YBX3, YEATS2, YPEL4, YTHDF1, YWHAZ, ZBBX, ZBTB12, ZBTB18, ZBTB2, ZBTB3, ZC3H11A, ZCCHC17, ZDHHC19, ZER1, ZFP28, ZFP3, ZKSCAN2, ZMYM5, ZMYND15, ZNF12, ZNF141, ZNF148, ZNF169, ZNF174, ZNF195, ZNF205, ZNF232, ZNF24, ZNF253, ZNF263, ZNF266, ZNF322, ZNF333, ZNF33B, ZNF343, ZNF418, ZNF470, ZNF519, ZNF529, ZNF569, ZNF654, ZNF676, ZNF677, ZNF705A, ZNF705B, ZNF730, ZNF75A, ZNF845, ZNF91, ZNF98, ZNG1B, ZNHIT1, ZUP1
Column: 41467_2021_26788_MOESM6_ESM.xlsx-S2A_CDE_genes-Unnamed_3
Caption: differentially essential positive (CDE+) genes (Fig. 1a right panel; genes listed in Supplementary Data **2A**)  Supplementary Data 2

Genes (14): AGXT, CD83, CLPP, CR1, CRYGN, DUOX1, FN1, GBE1, HOXA9, MAP2K2, MGST2, SOCS1, SOX6, TBC1D10B
Column: 41467_2021_26788_MOESM6_ESM.xlsx-S2A_CDE_genes-Unnamed_5
Caption: differentially essential positive (CDE+) genes (Fig. 1a right panel; genes listed in Supplementary Data **2A**)  Supplementary Data 2

Genes (61): ABL1, ALK, APC, ARID1A, ARID1B, ARID2, ASXL1, ATM, AXIN1, BRAF, BRCA1, BRCA2, CARD11, CASP8, CDKN2A, CIC, CREBBP, CTNNB1, DAXX, DNMT1, DNMT3A, EGFR, EP300, ERBB2, EZH2, FBXW7, FGFR2, FGFR3, FLT3, GNAS, JAK1, KIT, KRAS, MAP3K1, MET, MLH1, MSH6, NCOR1, NF1, NFE2L2, NOTCH1, NOTCH2, NRAS, PBRM1, PDGFRA, PIK3CA, PPP2R1A, PTCH1, PTEN, RB1, RNF43, SETBP1, SETD2, SF3B1, SMAD4, SMARCA4, SOX9, STK11, TET2, TP53, VHL
Column: 41467_2021_26788_MOESM10_ESM.xlsx-Fisher_Test_significance-Table_S6_Fisher_Test_significance_of_candidates_from_Vogelstein_et_al_2013_32_which_are_mutated_in_at_least_10_samples
Caption: mutations may be selected for the following CRISPR-KO, we focused on a list of **6**  Supplementary Data 6

Genes (445): ABCG2, ACVR1B, AFG2B, AFM, AGTPBP1, AGXT, AIRIM, AKR1C1, ALDH4A1, AMN1, AMPD2, ANAPC10, ANAPC11, ANKRD17, ANKRD49, AP2M1, APRT, AQP12B, AREG, ARHGEF28, ASPHD1, ATE1, ATP5ME, ATP6V0A4, ATP8B4, AVIL, AZIN1, B2M, B3GALT4, BAZ1B, BICC1, BRIP1, BZW1, C10orf120, C1QL2, CA7, CARS1, CCDC102B, CCDC167, CCDC178, CCDC51, CCDC6, CCNB1, CCNT1, CCSAP, CCSER2, CD37, CD79A, CDC42BPA, CDKN1A, CDKN2A, CENPM, CEP135, CEP20, CEP43, CERS1, CERS2, CFAP251, CFDP1, CFHR3, CHCHD3, CHD7, CHRAC1, CHRM1, CHTF18, CIMIP1, CISD1, COG3, COMMD3, COQ2, COQ4, COX11, COX4I1, CR1, CRIPT, CRISPLD1, CSH2, CSNK2A2, CSPP1, CTAGE4, CTNNB1, CTSC, CTSG, CX3CR1, CYP26B1, CYP27C1, CYP2A13, CYP4V2, CYRIA, CYSTM1, DAPK1, DAZAP1, DBNDD2, DDAH2, DDX21, DDX31, DDX41, DEPDC1B, DLAT, DLD, DMGDH, DNAJC10, DNAJC18, DNHD1, DYNC1I2, DYRK1A, DYSF, E2F4, E2F7, EED, EHBP1, EIF3C, EIF3J, EIF4A3, ELOVL7, ENTREP3, ESCO1, EXOSC1, FAABTP, FADS1, FAF1, FAM181B, FANCA, FANCC, FANCG, FANCL, FARSA, FBN2, FBXO38, FBXO42, FCAR, FMOD, FOSL1, FOSL2, FOXH1, FRMD3, FRS2, FTCD, FUBP3, GAL3ST3, GALNT5, GATAD2A, GBE1, GCFC2, GDE1, GINS1, GINS4, GKN2, GLIS3, GNG11, GOLGA8O, GPC6, GPD1, GPR78, GPX3, GRIA2, GRINA, GTF2H2, GUK1, H1-4, H2AC16, H2AC4, H2BC11, H2BC12, H2BC5, H4C12, H4C4, H6PD, HAL, HCN2, HEATR1, HEATR3, HIF1A, HIGD1B, HINT1, HLA-G, HMGCL, HOXA5, HOXA9, HSD17B12, HSPA2, HTRA1, HYDIN, IFNA13, IL18RAP, IL23R, IL36R, IL37, ILDR1, IPO5, ISCU, ITGB7, ITM2C, KCNAB2, KCNJ16, KCTD2, KERA, KHDC4, KLHDC7A, KRT20, KRT40, KRTAP10-12, LANCL1, LARP1, LETM2, LIAS, LILRB3, LIN7B, LIPT1, LMAN1, LPXN, LRGUK, LRRC7, LRRIQ1, LRRN2, LSM7, LYPLA1, LZTS2, MAD2L1BP, MAML1, MASTL, MAZ, MBD3L1, MCCC2, MCHR2, MCM6, MDC1, MDGA2, MDK, MGAT5, MICOS10, MOGAT1, MRPL32, MRPL43, MRTFB, MRTO4, MS4A1, MSH2, MTBP, MTIF3, MTMR12, MTX1, MUS81, NAPA, NARS1, NCOA7, NDUFA2, NDUFAF1, NDUFAF3, NDUFB10, NDUFB5, NDUFB6, NDUFB8, NDUFC1, NDUFS2, NDUFS3, NDUFS5, NDUFS8, NELFA, NEUROD4, NEUROG1, NFIX, NIT1, NKD1, NME3, NMRK2, NOA1, NOD2, NOL10, NOP9, NOVA1, NR3C2, NSF, NSUN5, NT5DC1, NT5DC3, NTAN1, NTHL1, NUP188, ODAM, OMP, OPN5, OR10Z1, OR2L3, OR2T27, OR2T4, OSBPL9, OVOL1, PAGR1, PAH, PAM, PAPOLA, PARP10, PBK, PCARE, PCDHB1, PELI1, PHF5A, PHOSPHO2, PHPT1, PILRA, PIM3, PLBD2, PLEKHG2, POLE3, POLR2G, POLR3B, POLR3F, POLR3G, POTEE, PPIP5K1, PPP1R3C, PPP2R5A, PRORP, PRRC2C, PSMB2, PSMF1, PTBP1, QRICH1, R3HDM1, RAB24, RAB26, RAB5IF, RAD51D, RAD52, RAPGEF3, RASSF4, RBM34, RDH13, REG4, RETNLB, RFESD, RGPD4, RGS21, RGS9BP, RPIA, RPL23, RPL27, RPL34, RPL6, RPS11, RPS27L, RPS7, RPUSD4, RSF1, SACM1L, SDCBP, SEC13, SERPINB13, SERPINF1, SFMBT2, SH2B3, SHARPIN, SIRT5, SKIC3, SLC10A2, SLC16A10, SLC22A11, SLC25A3, SLC2A4, SLC35G1, SLC38A2, SLC4A8, SLCO2A1, SMCO3, SNAPC4, SOX9, SPATA16, SPDYA, SPTB, SPTSSA, SPTY2D1, SREK1, SRFBP1, SRRM2, SRSF11, ST3GAL5, STAB1, STAT5A, STRC, STXBP3, SULT1A1, SULT1C4, TACO1, TAF4, TAP2, TAS2R42, TBCD, TFAP4, THUMPD1, TIMCC, TIMMDC1, TINAGL1, TLCD3B, TLR10, TMEM140, TMEM25, TMX1, TNFRSF11B, TNFSF12, TOM1L2, TRAPPC6B, TRIM28, TRPS1, TSC2, TSNAXIP1, TUBAL3, TUBD1, TUBE1, UBA6, UBE2K, UBQLN1, UCHL3, UIMC1, ULBP2, ULK4, UNC80, UQCR10, USP17L2, USP44, USP49, VKORC1L1, VWA8, WDR75, XAB2, XCL1, YIPF1, ZBTB26, ZC3H11A, ZC3H6, ZFP2, ZMYND8, ZNF133, ZNF135, ZNF268, ZNF331, ZNF365, ZNF425, ZNF460, ZNF574, ZNF592, ZNF597, ZNF664, ZNF771, ZNHIT3
Column: 41467_2021_26788_MOESM8_ESM.xlsx-A_CRISPR-KO-Sheet_1_CRISPR-KO_for_D0_MNC1; 41467_2021_26788_MOESM8_ESM.xlsx-A_CRISPR-KO-D0_MNC2; 41467_2021_26788_MOESM8_ESM.xlsx-A_CRISPR-KO-D30_MNC1; 41467_2021_26788_MOESM8_ESM.xlsx-A_CRISPR-KO-D30_MNC2; 41467_2021_26788_MOESM8_ESM.xlsx-A_CRISPR-KO-D0_MUT1; and 3 more
Caption: a control in a pair of p53-isogenic MOLM13 leukemia cell lines (WT and p53 R2**4**)  Supplementary Data 4

Genes (443): ABCG2, ACVR1B, AFG2B, AFM, AGTPBP1, AGXT, AIRIM, AKR1C1, ALDH4A1, AMN1, AMPD2, ANAPC10, ANAPC11, ANKRD17, ANKRD49, AP2M1, APRT, AQP12B, AREG, ARHGEF28, ASPHD1, ATE1, ATP5ME, ATP6V0A4, ATP8B4, AVIL, AZIN1, B2M, B3GALT4, BAZ1B, BICC1, BRIP1, BZW1, C10orf120, C1QL2, CA7, CARS1, CCDC102B, CCDC167, CCDC178, CCDC51, CCDC6, CCNB1, CCNT1, CCSAP, CCSER2, CD37, CD79A, CDC42BPA, CDKN1A, CDKN2A, CENPM, CEP135, CEP20, CEP43, CERS2, CFAP251, CFDP1, CFHR3, CHCHD3, CHD7, CHRAC1, CHRM1, CHTF18, CIMIP1, CISD1, COG3, COMMD3, COQ2, COQ4, COX11, COX4I1, CR1, CRIPT, CRISPLD1, CSH2, CSNK2A2, CSPP1, CTAGE4, CTNNB1, CTSC, CTSG, CX3CR1, CYP26B1, CYP27C1, CYP2A13, CYP4V2, CYRIA, CYSTM1, DAPK1, DAZAP1, DBNDD2, DDAH2, DDX21, DDX31, DDX41, DEPDC1B, DLAT, DLD, DMGDH, DNAJC10, DNAJC18, DNHD1, DYNC1I2, DYRK1A, DYSF, E2F4, E2F7, EED, EHBP1, EIF3C, EIF3J, EIF4A3, ELOVL7, ENTREP3, ESCO1, EXOSC1, FAABTP, FADS1, FAF1, FAM181B, FANCA, FANCC, FANCG, FANCL, FARSA, FBN2, FBXO38, FBXO42, FMOD, FOSL1, FOSL2, FOXH1, FRMD3, FRS2, FTCD, FUBP3, GAL3ST3, GALNT5, GATAD2A, GBE1, GCFC2, GDE1, GDF1, GINS1, GINS4, GKN2, GLIS3, GNG11, GOLGA8O, GPC6, GPD1, GPX3, GRIA2, GRINA, GTF2H2, GUK1, H1-4, H2AC16, H2AC4, H2BC11, H2BC12, H2BC5, H4C12, H4C4, H6PD, HAL, HCN2, HEATR1, HEATR3, HIF1A, HIGD1B, HINT1, HLA-G, HMGCL, HOXA5, HOXA9, HSD17B12, HSPA2, HTRA1, HYDIN, IFNA13, IL18RAP, IL23R, IL36R, IL37, ILDR1, IPO5, ISCU, ITGB7, ITM2C, KCNAB2, KCNJ16, KCTD2, KERA, KLHDC7A, KRT20, KRT40, KRTAP10-12, LANCL1, LARP1, LETM2, LIAS, LILRB3, LIN7B, LIPT1, LMAN1, LPXN, LRGUK, LRRC7, LRRIQ1, LRRN2, LSM7, LYPLA1, LZTS2, MAD2L1BP, MAML1, MASTL, MAZ, MBD3L1, MCCC2, MCHR2, MCM6, MDC1, MDGA2, MDK, MGAT5, MICOS10, MOGAT1, MRPL32, MRPL43, MRTFB, MRTO4, MS4A1, MSH2, MTBP, MTIF3, MTMR12, MTX1, MUS81, NAPA, NARS1, NCOA7, NDUFA2, NDUFAF1, NDUFAF3, NDUFB10, NDUFB5, NDUFB6, NDUFB8, NDUFC1, NDUFS2, NDUFS3, NDUFS5, NDUFS8, NELFA, NEUROD4, NEUROG1, NFIX, NIT1, NKD1, NME3, NMRK2, NOA1, NOD2, NOL10, NOP9, NOVA1, NR3C2, NSF, NSUN5, NT5DC1, NT5DC3, NTAN1, NTHL1, NUP188, ODAM, OMP, OPN5, OR10Z1, OR2L3, OR2T27, OR2T4, OSBPL9, OVOL1, PAGR1, PAH, PAM, PAPOLA, PARP10, PBK, PCDHB1, PELI1, PHF5A, PHOSPHO2, PHPT1, PILRA, PIM3, PLBD2, PLEKHG2, POLE3, POLR2G, POLR3B, POLR3F, POLR3G, POTEE, PPIP5K1, PPP1R3C, PPP2R5A, PRORP, PRRC2C, PSMB2, PSMF1, PTBP1, QRICH1, R3HDM1, RAB24, RAB26, RAB5IF, RAD51D, RAD52, RAPGEF3, RASSF4, RBM34, RDH13, REG4, RETNLB, RFESD, RGPD4, RGS21, RGS9BP, RPIA, RPL23, RPL27, RPL34, RPL6, RPS11, RPS27, RPS27L, RPS7, RPUSD4, RSF1, SACM1L, SDCBP, SEC13, SERPINB13, SERPINF1, SFMBT2, SH2B3, SHARPIN, SIRT5, SKIC3, SLC10A2, SLC16A10, SLC22A11, SLC25A3, SLC2A4, SLC35G1, SLC38A2, SLC4A8, SLCO2A1, SMCO3, SNAPC4, SOX9, SPATA16, SPDYA, SPTB, SPTSSA, SPTY2D1, SREK1, SRFBP1, SRRM2, SRSF11, ST3GAL5, STAB1, STAT5A, STRC, STXBP3, SULT1A1, SULT1C4, TACO1, TAF4, TAP2, TAS2R42, TBCD, TFAP4, THUMPD1, TIMCC, TIMMDC1, TINAGL1, TLCD3B, TLR10, TMEM140, TMEM25, TMX1, TNFRSF11B, TNFSF12, TOM1L2, TRAPPC6B, TRIM28, TRPS1, TSC2, TSNAXIP1, TUBAL3, TUBD1, TUBE1, UBA6, UBE2K, UBQLN1, UCHL3, UIMC1, ULBP2, ULK4, UNC80, UQCR10, USP17L1, USP17L2, USP44, USP49, VKORC1L1, VWA8, WDR75, XAB2, XCL1, YIPF1, ZBTB26, ZC3H11A, ZC3H6, ZFP2, ZMYND8, ZNF133, ZNF135, ZNF268, ZNF331, ZNF365, ZNF425, ZNF460, ZNF574, ZNF592, ZNF597, ZNF664, ZNF771, ZNHIT3
Column: 41467_2021_26788_MOESM8_ESM.xlsx-B_CRISPRi-Sheet_1_CRISPi_for_D0_MNC1; 41467_2021_26788_MOESM8_ESM.xlsx-B_CRISPRi-D0_MNC2; 41467_2021_26788_MOESM8_ESM.xlsx-B_CRISPRi-D30_MNC1; 41467_2021_26788_MOESM8_ESM.xlsx-B_CRISPRi-D30_MNC2; 41467_2021_26788_MOESM8_ESM.xlsx-B_CRISPRi-D0_MUT1; and 3 more
Caption: a control in a pair of p53-isogenic MOLM13 leukemia cell lines (WT and p53 R2**4**)  Supplementary Data 4

Genes (25): ADPRS, AKR1C1, ANKRD49, CDKN1A, CELA3B, CEP43, CRYAA, DLAT, EN1, FANCA, FANCC, FANCG, IFNA13, NDUFB10, NDUFB6, NDUFS3, NOG, PBXIP1, RAB26, RCN2, RTCA, SLC35B4, SRFBP1, TMX1, ZMYND8
Column: 41467_2021_26788_MOESM12_ESM.xlsx-Sheet1-Table_S8_Competition_assay_of_KRAS_isogenic_MOLM13_cells_under_CRISPR-KO_of_CDE_genes
Caption: percentage of KRAS-mutant cells (TdTomato+) with flow cytometry (see the “Methods” section; Supplementary Data **8**)  Supplementary Data 8

Genes (5): ANKRD49, FANCG, NDUFB10, NDUFB6, TFAP4
Column: 41467_2021_26788_MOESM9_ESM.xlsx-A-Table_S5_Competition_assay_of_p53_isogenic_MOLM13_cells_under_CRISPR-KO_of_CDE_genes
Caption: by flow cytometry for up to 25 days (illustrated in Fig. 3a; Supplementary Data **5A**)  Supplementary Data 5

Genes (15): AKR1C1, ANKRD49, CEP43, DLAT, FANCG, IFNA13, NDUFB10, NDUFB6, NTAN1, PIM3, RAB26, SRFBP1, TMX1, TUBE1, ZMYND8
Column: 41467_2021_26788_MOESM9_ESM.xlsx-B-Gene
Caption: by flow cytometry for up to 25 days (illustrated in Fig. 3a; Supplementary Data **5A**)  Supplementary Data 5

Paper: PMC8586238 (part 2 of 2)
